Gene lists read by software from the paper's tables and supplementary files (Rummagene). Names were converted to human gene symbols, whatever the organism studied; row order is not kept.

Genes (338): HCFC1, BCL6, CEBPB, ZNF768, FOSL2, NELFE, ZNF619, EGR1, TRIM28, BCLAF1, GATA2, STAT1, TAF7, POLR2A, HIC1, SMARCB1, NFIC, FOXA3, PRDM16, NFIA, HOXB2, FOS, TFAP4, MEF2C, MGA, ACAA1, ATF3, KLF6, SMAD5, HIVEP1, NR2C1, ATF1, GABPB1, SP1, TCF7, MESP1, ESR2, ARNT, HOXA9, USF2, ZMIZ1, TCF7L2, MXD4, SMC3, CERS4, HOXA6, CEBPZ, RBBP5, ATF6B, STAT2, BATF, SAP30, IRF4, RFX7, ZNF460, E4F1, XRCC4, TBP, TEAD4, ZNF3, TP53, E2F6, MEIS2, NKX2-3, GATA3, KLF2, ZNF471, RFX2, GATA1, STAT5A, TCF3, HNF4A, NFKB2, ELK4, ZNF641, SIX5, SALL4, GTF3C2, NFE2, ZNF646, RB1, FOXN3, CLOCK, NFE2L2, ERF, ZBTB16, KLF1, ASCL2, BCL11A, KLF4, PPARD, CREM, HSF4, MXI1, ZNF623, KDM5B, ATF4, POU5F1, HOXA10, KLF10, PBX3, ZNF583, POLE4, GRHL1, BCL3, SP2, STAT6, PSMD12, RARG, ZNF84, PML, CEBPG, RELB, HDAC2, E2F7, SP110, HBP1, TGIF1, BMAL2, KDM2A, E2F1, HOXA3, SRF, POLR3G, SP3, NFIL3, SF1, SIN3A, SMAD1, FOXJ2, SOX4, LMO2, NR1H2, ELF3, E2F4, ZBED1, ETS1, NFATC3, DBP, TBX19, LEF1, KDM5A, WRNIP1, KLF13, NFYA, TBL1XR1, CREB3L2, MECOM, RELA, TCF12, UBTF, SREBF1, E2F3, MTA3, MEIS1, ZNF549, IKZF1, GTF2F1, RUNX2, ZEB1, NFATC1, NFKB1, REL, CREB1, YBX1, ELK3, BHLHE40, ZNF431, CHD1, CNOT3, RAD21, IRF7, TFEC, IRF8, ETV3, IRF2, ETS2, KLF12, RCOR1, ENO1, RARA, E2F8, BDP1, SUPT20H, POLE3, PRDM1, JDP2, TAL1, MAFK, NFE2L3, MAF, BRCA1, CRX, POU2F2, ESRRA, ZNF91, AKR1A1, SOX6, ZNF43, RBPJ, SUZ12, BRF2, JUN, SP4, STAT4, ARID3A, NR1I2, ZFHX3, ZBTB33, NFYC, CEBPE, CTCF, NRF1, KLF11, TCFL5, ELF2, YY2, CFL2, ZNF263, SREBF2, NFYB, RORA, ETV6, STAT3, ZNF513, CEBPD, ZNF785, FLI1, RXRA, CREB5, KLF5, IRF1, BACH1, FOSB, RFX3, TAF1, PLAGL2, MYB, MAFF, ZC3H11A, HOXA7, RFX1, ZNF76, ZNF274, NR2F6, NFE2L1, ATF6, THRB, MYLK, CUX2, SPI1, GTPBP6, MEF2D, PHF8, ZFX, JUND, CEBPA, IRF9, MAFG, ZNF467, NR3C1, ZBTB14, DEAF1, ZBTB7B, FOXJ3, ZNF148, ZNF502, POLR3A, HSF1, POU2F1, BRF1, ERG, ZBTB7A, RUNX3, E2F2, MAZ, NR2C2, MYBL2, HOXB7, PKNOX1, CUX1, PPARA, YY1, ELK1, TCF7L1, IRF3, ZNF770, NR1H3, CHD2, GABPA, REST, PAX5, VEZF1, TFE3, ATF2, SMARCA4, KLF16, SPIB, IRX1, FOXO3, HMGA1, IKZF2, ZNF143, JUNB, ZNF713, ETV2, XBP1, ZNF16, EGR3, EP300, ZNF440, ESRRG, CTBP2, ZNF189, CREB3, HMGA2, ZBTB2, HOXB5, THAP1, EZH2, TFDP1, HES6, ELF1, VDR, ZNF821, MITF, USF1, KLF3, RUNX1, IRF5, FOXJ1, MYC, MYEF2, THAP11, TCF4, FOXO1, HOXA5, ZNF169
Column: elife-79363-supp6.xlsx-Young-HSC; elife-79363-supp6.xlsx-Young-LMPP; elife-79363-supp6.xlsx-Young-GMP; elife-79363-supp6.xlsx-Young-GMP_Granulocytes; elife-79363-supp6.xlsx-Young-Monocytes; and 9 more
Caption: by extracting those regulons that were specifically active in each of the cellular compartments (**Supplementary file 6**)  Ranking of specific regulons per cell subpopulation and condition

Genes (322): SMARCA4, TAF7, NFE2, WRNIP1, GATA2, ZNF229, KLF4, CHD2, SMARCC2, ZNF274, RORB, YY1, ZNF329, VEZF1, E2F1, ZNF16, KDM5A, NFIL3, SF1, MYB, NELFE, BRF1, RARG, CREB3L4, KLF16, KLF6, NFYB, MEIS1, JUND, ZNF695, E2F3, MYNN, CTCF, CREB3L2, IKZF2, RCOR1, ZNF84, SAP30, HLF, ZNF678, PHF8, SP4, TP53, ETV2, PBX3, HMGA1, ZBTB16, STAT3, HOXA10, TBL1XR1, PRDM16, ZNF281, THAP11, ZBTB33, JUNB, BCL11A, HOXB2, ZNF91, ELK3, RUNX3, STAT1, MTA3, IRF7, ATF4, MEF2D, PRDM1, GABPB1, ESRRA, RXRA, MESP1, TBP, MGA, IKZF1, IRF1, TAF1, ZFX, EZH2, ETV6, HOXB6, ELF2, BHLHE40, ZNF607, GATA3, BACH1, ERG, NR1D2, ZNF471, ZC3H11A, PATZ1, FOXO1, TCF4, E2F2, RAB2A, SOX12, EP300, BDP1, USF2, ATF6B, CEBPG, HOXB4, STAT2, ZNF554, POLE3, ZNF524, IRF6, KLF1, UBTF, ZNF217, FOXP1, CUX1, THRB, ZNF143, ZNF275, ZNF189, ZBED1, POU2F2, GABPA, IRF8, TEAD4, NR2C2, HSF1, FOS, CARF, ZNF66, AKR1A1, MAFK, MYPOP, KLF12, ZNF319, MXI1, KLF3, HMBOX1, ETS1, PPARD, NFATC2, SP3, RUNX1, TFEC, KLF9, KLF5, PSMD12, MYC, RUNX2, ZBTB18, RBBP5, NFYA, HDAC2, NFE2L1, FOXO3, XRCC4, FOSB, ZNF117, MXD4, ATF3, ATF2, ATF1, TFEB, CLOCK, TCF3, NFKB1, MEF2C, MYBL1, NKX2-3, SPIB, RELB, STAT5A, ZNF304, FOXJ1, ZNF439, TCF7L2, MAFF, FOXJ2, E2F6, ATF6, MNT, EGR3, BRF2, HOXA9, EGR1, KAT2A, STAT5B, CREB5, ETS2, ETV3, POLE4, ZSCAN30, RFX5, HES6, MYCN, SUZ12, ZNF628, NFIC, CD59, CREB3, SREBF1, ZNF429, PML, IRF3, CEBPA, SIN3A, BRCA1, HOXA5, HOXA6, ZBTB14, IRF5, RLF, NRF1, ZNF544, IRF4, ZNF550, NFKB2, NFATC1, RFX2, ZNF808, TCF12, RORA, JUN, CREB1, ARID3A, HOXA7, MYEF2, CREM, BCL3, TFAP4, CEBPZ, ZNF148, GMEB2, E2F8, XBP1, HDAC1, FOXN3, MLX, FLI1, RB1, GTF2F1, KMT2A, PPARA, ZMIZ1, TFDP1, CEBPD, POU2F1, ZNF502, ZFP64, SREBF2, YBX1, PAX5, KLF10, NFE2L2, MEF2A, IRF2, ZNF624, NFYC, E2F7, EBF1, ELF4, JAZF1, E2F4, REL, CNOT3, DBP, ELF1, ZNF700, MAF, FOXN2, SMARCB1, JDP2, ELK4, MITF, HMG20B, RFXAP, CEBPE, FOSL1, ZNF730, ZSCAN9, NR3C1, ZNF629, SPI1, KDM5B, SP1, GATA1, ZEB1, CEBPB, TGIF2, TAL1, ZBTB7A, SRF, PUM3, HOXB7, POLR3G, HOXA3, CUX2, CERS2, MAZ, TRIM28, BCLAF1, RAD21, MAX, ELK1, ENO1, MAFG, STAT6, MECOM, FOSL2, POLR3A, RREB1, REST, NR2C1, SMAD1, USF1, NFIA, HMGA2, SUPT20H, POLR2A, KLF2, ZNF528, SP2, THAP1, IRF9, HCFC1, ZNF562, BCL6, ATF7
Column: elife-79363-supp6.xlsx-Elderly-HSC; elife-79363-supp6.xlsx-Elderly-LMPP; elife-79363-supp6.xlsx-Elderly-GMP; elife-79363-supp6.xlsx-Elderly-GMP_Granulocytes; elife-79363-supp6.xlsx-Elderly-Monocytes; and 9 more
Caption: by extracting those regulons that were specifically active in each of the cellular compartments (**Supplementary file 6**)  Ranking of specific regulons per cell subpopulation and condition

Genes (451): POU2F1, HDAC6, ATF7, ZNF717, E2F4, SRF, KDM4C, STAT3, IRF2, NFIL3, E2F6, MEF2C, SMARCC1, TAF1, GTF2F1, SMARCA5, NFIC, MEIS1, HOXA10, RREB1, ARNT2, NFIA, SIN3A, ATF6B, PDS5A, KDM4B, ZNF589, ZNF691, RFXAP, WT1, ZNF616, CEBPZ, FOXM1, BATF3, NELFA, ZKSCAN7, CREM, GTF2A1, ETV1, FOS, ASCL2, SCMH1, GMEB2, HINFP, ATF3, E2F7, JDP2, FOXK2, ETS2, PML, ZNF285, EP300, ZBTB46, HDAC1, NR1H3, FOSL2, KAT2A, POLE4, EBF1, REST, ARNT, GATA3, STAT4, KLF13, ZNF607, ZNF18, PPARD, ZNF502, ZNF263, CEBPD, ZNF132, CEBPG, ZNF556, SPI1, ZNF821, ZFP3, TFAP4, KLF12, TEF, KDM2B, HDAC2, CDC5L, BRF2, NFE2L1, SETDB1, GTF2B, KLF6, ERF, GATA1, NKX3-1, ZNF841, TCF4, SPIB, E2F2, ELF2, CNOT4, HOXB3, ZNF43, CREB3L2, CEBPA, BHLHE40, TBX6, NR1I2, ZNF287, MNT, SSBP3, PATZ1, HSF2, ARID3A, ELF4, HDX, HESX1, SOX12, TRIM28, MLX, ZBTB7A, HOXB5, ZBTB43, BACH1, TBX19, ESR2, CLOCK, FOXP4, LMO2, PBX3, ZNF441, HOXB2, NR1D2, ZNF561, ZBTB16, SMAD9, MAFF, ZNF81, BCLAF1, MYBL1, SREBF1, HOXA9, ZNF672, ZNF664, ATF1, ATF4, SREBF2, ZNF749, TFDP2, NFATC2, ESRRA, PRDM16, FOXK1, NFYC, PLAGL1, SALL2, BCL3, ZNF175, PBX2, ZFP69, ZNF283, ZEB1, NR3C1, CREB3, SMARCA4, NR2F6, NR1D1, ZNF853, RAD21, ZNF354C, ZBTB18, AR, NFIX, ZNF573, SAP30, TCF7L1, ZNF467, SMC3, STAT6, ZNF696, POU6F1, KLF16, SP1, NFAT5, SNAI3, HIC1, STAT2, ZNF200, RFX3, KLF11, RXRA, KDM5A, IKZF1, ZNF492, CRX, THAP1, ZNF274, NFE2L2, RCOR1, CHD1, ZNF681, USF1, DDIT3, POU5F1, BATF, E2F8, CEBPE, ZNF536, ZFHX2, IRF4, KLF2, RUNX1, MEF2A, HOXA4, CREBL2, TCF12, CREB1, KLF7, TEAD4, FOXA3, PPARA, ELF1, ZNF296, EGR1, CREB5, E2F5, EZH2, NRF1, ZNF93, CUX1, RUNX3, THRB, JUNB, SP2, HOXA5, HMGN3, HOXA6, MXI1, ELF3, NFKB2, ZNF217, FOXJ1, ZNF335, YY1, TGIF2, THAP11, SIX5, STAT1, ZNF76, ZNF549, ZNF420, ZBTB7B, ZNF524, MAZ, RELB, ZNF454, RXRB, ZNF384, ZNF99, HIVEP1, PAX5, HIVEP2, BRCA1, TFDP1, STAT5B, SOX6, USF2, GATA2, ZNF343, IRF5, HMG20B, XBP1, ZNF133, ZNF417, ZBTB33, ZNF579, ZSCAN31, KLF9, ETS1, POLR3A, FOXO4, SOX4, ZNF24, MECP2, NFE2, ATF5, EZR, FOXP1, PAX8, RAB14, NFYA, HNF4A, ONECUT3, FOSL1, NELFE, ELK3, MEF2D, NR2C2, JUN, IRF3, SPAG7, ZKSCAN3, LEF1, TCF7, E2F3, ZNF416, ZMIZ1, NEUROD1, NKX2-3, CARF, ZNF84, ETV6, SOX15, CBFB, DBP, FLI1, E2F1, PSMD12, ZFX, POLR3G, ZNF140, ZNF516, ZNF597, IRF8, HOXB6, TAL1, RBBP5, ZNF564, ZC3H11A, LHX6, MAX, ZNF254, RFX1, BRF1, FOXJ3, PRDM1, MYCN, TBL1XR1, RFX2, CREB3L4, SALL4, CREB3L1, GABPB1, IRF7, ZNF629, MGA, ZNF276, ZFHX3, ZNF568, HSF1, FOXO3, ETV2, NR1I3, ZNF143, ZNF16, ZNF658, GTF3C2, ZNF71, MTA3, ZNF415, RBPJ, SIRT6, ZNF322, MZF1, KDM5B, GABPA, SP3, CCNT2, ZNF136, RFXANK, ELK4, UBTF, SUZ12, ZNF429, MAFG, ZNF580, HLF, FOXJ2, XRCC4, FOSB, ZNF10, NFYB, ZNF782, STAT5A, ZNF470, MSX1, ZNF114, TAF7, KLF4, RARG, ENO1, SMAD1, ZFP14, NANOG, KDM4A, RARA, KLF3, TRPS1, BCL11A, ELK1, TBP, NFKB1, HCFC1, TFEC, ZNF713, IRF1, POLR2A, MAF, ZNF740, ZNF329, NR2C1, HES6, ATF6, RFX5, POLE3, CHD2, RELA, IRF9, BACH2, MITF, HOXB7, VDR, ETV5, ETV3, ZBTB41, PKNOX1, ERG, MAFK, SNAI1, RUNX2, BCL6, KLF8, ZSCAN2, ZNF550, ZNF652, SUPT20H, KLF1, MYC, RB1, ZNF628, ZNF121, FOXO1, ZNF587, YBX1, MYB, CTCF, REL, PHF8, JUND, KLF5, ZNF768, SP4, TFAP2A, ZFP64, CEBPB, ZFP82
Column: elife-79363-supp6.xlsx-MDS_1-HSC; elife-79363-supp6.xlsx-MDS_1-LMPP; elife-79363-supp6.xlsx-MDS_1-GMP; elife-79363-supp6.xlsx-MDS_1-GMP_Granulocytes; elife-79363-supp6.xlsx-MDS_1-Monocytes; and 7 more
Caption: by extracting those regulons that were specifically active in each of the cellular compartments (**Supplementary file 6**)  Ranking of specific regulons per cell subpopulation and condition

Genes (416): SMARCB1, NFE2L2, NR3C1, FOXJ3, MECOM, NR2C1, ZNF592, SPIB, BMAL2, ZFP62, RXRA, TRPS1, ZNF665, CEBPA, ZNF493, PDS5A, ZNF16, SP1, TCF7L2, ZNF263, TAF1, RELB, ZNF821, HCFC1, CEBPE, LEF1, ZNF350, IRF6, GTF3A, TCF4, SOX6, ZNF141, E4F1, RFXANK, PATZ1, POLR3G, ESRRA, MAX, SREBF2, CREB3L1, ETV2, REST, TBX19, LHX6, TGIF2, JDP2, BATF, RB1, KLF7, ZBTB34, BATF3, CREB1, EMX2, ZNF629, IRF4, JUNB, ZNF454, PML, POU2F2, ZNF517, ZNF234, SNAI3, NR1H2, PAX5, IKZF1, BRF1, ZNF354C, GTF2IRD1, ETS2, ZNF100, ESR1, EGR3, TFEB, ATF4, FOXP4, LMO2, ZNF658, HOXA9, ZNF76, ZBTB40, RFX5, FOXO1, KLF12, HINFP, MAFG, PPARA, SUPT20H, ZNF208, ZNF506, CNOT6, E2F3, ELF2, RBBP5, TOB2, NFE2L3, ZNF93, STAT2, PEG3, ZBTB49, USF2, FOSL1, THRB, SP2, CNOT3, BPTF, ZBTB14, MLXIPL, CREB3L4, CIC, NKX3-1, ZNF226, NANOS1, GABPA, ZNF418, PRDM1, E2F6, KDM2B, ZNF709, MYB, ZBTB7A, ZNF383, ELK4, KLF11, YY1, SMARCA4, ELF1, RELA, EZR, ZNF143, ZNF572, MEIS1, HOXA5, ARNT, TCF12, FOSL2, SPI1, ZNF155, NFIX, SOX4, CREB3, ZNF471, CREM, JUN, HSF2, PHF8, CTCF, EP300, CEBPG, ELF3, HOXB4, PPARD, ZMIZ1, RBAK, HBP1, E2F4, PBX1, REL, CEBPZ, AR, BACH1, ZNF529, THAP1, CRX, NFIL3, RREB1, TAL1, POU5F1, EBF1, BRF2, RBPJ, ZNF341, ZNF682, IRF7, HIVEP1, RUNX2, UBP1, STAT3, PBX3, FOS, SMC3, ZNF274, NFATC3, MAZ, ATF3, ERF, BDP1, MYCN, YBX1, ZNF417, JUND, TP53, HES2, HOXA7, HES6, POU2F1, ZNF646, ZSCAN16, FOXN3, ELK1, RUNX3, MIXL1, FOXJ1, ETV6, TCF3, CREB5, GATA2, ZBTB45, HOXA10, MEF2D, ZNF585B, IRF2, BCL6, ZNF579, FOXN2, ZBTB41, RARA, PAX8, BCL3, SOX12, NFKB1, TAF7, ZNF160, PKNOX1, ZNF607, FOXJ2, STAT5B, CHD2, ZNF770, THRA, GATA1, STAT6, ATF1, KLF6, DDIT3, FLI1, ZFP82, IRF5, RIOK2, NFATC1, NFAT5, KLF1, ZNF281, KLF3, KDM2A, STAT4, SP4, EGR1, FOXO4, RFX4, CREBZF, HIC2, HOXB7, UBTF, ZNF684, WT1, ZNF333, ZNF829, VDR, CUX1, MTA3, HNF4A, DBP, HOXA3, XRCC4, HOXB2, RAD21, MEF2C, NEUROD1, NFYA, FAAP24, FOXP1, IRF8, ERG, ZNF595, SIN3A, ATF7, MXI1, MYC, HIVEP2, ZFP1, MAFK, SETBP1, RORB, NFYB, AEBP2, RCOR1, SMAD1, ZNF429, ZFP64, ZNF283, ZNF664, KLF4, SALL2, E2F1, NR1D2, KLF10, USF1, BACH2, SREBF1, ZNF285, E2F8, SP3, SETDB1, ZNF233, SNAI1, KDM5B, FOSB, TEAD4, ZNF217, ATF6, TFE3, RFX2, ZNF768, MEIS2, HOXA6, PDLIM5, KLF5, MAF, SOX15, CREB3L2, NEUROD2, ZNF596, SF1, BCLAF1, HIC1, ZBTB7B, NELFE, GTF2B, CLOCK, RFX3, GATA3, POLE4, RARG, STAT1, ETV5, EZH2, ZNF296, IRF1, BHLHE40, ELF4, GTF3C2, NFIB, ARID3A, E2F2, MXD1, GTF2F1, TBL1XR1, ZSCAN30, MITF, ZEB1, ZNF583, CEBPD, KLF8, CFL2, TRIM28, RUNX1, TEF, GABPB1, H2BC15, NRF1, ELK3, NFE2L1, ZC3H11A, NR2C2, HOXA4, NFATC2, PPP2R3B, MSX1, CEBPB, TRIM24, BRCA1, MEF2A, TFDP1, NR1H3, ETS1, RFXAP, SOX7, SOX13, MZF1, NKX2-3, KLF16, NFKB2, NFYC, STAT5A, KDM5A, MAFF, ZNF696, IRF3, POLR3A, ATF6B, HSF1, MYBL1, PRDM16, POLE3, FOXM1, TBP, ZNF467, RXRB, SMAD9, NR2F6, POLR2A, HDAC2, RFX1, BCL11A, PRKAA1, ZNF404, XBP1, ZNF251, IRF9, FOXK1, FOXA3, FOXK2, E2F7, ZFP3, FOXO3, RFX7
Column: elife-79363-supp6.xlsx-MDS_2-HSC; elife-79363-supp6.xlsx-MDS_2-LMPP; elife-79363-supp6.xlsx-MDS_2-GMP; elife-79363-supp6.xlsx-MDS_2-GMP_Granulocytes; elife-79363-supp6.xlsx-MDS_2-Monocytes; and 6 more
Caption: by extracting those regulons that were specifically active in each of the cellular compartments (**Supplementary file 6**)  Ranking of specific regulons per cell subpopulation and condition

Genes (444): MGA, JUND, ATF2, ETV2, EMX2, ATF1, TFAP2A, NR1D1, FLI1, NR3C1, ZNF708, NFATC3, TCF7L1, ZNF354A, RBBP5, ZNF69, EP300, MEIS2, CEBPA, SMARCC2, ZNF700, HOXB2, MAZ, NR4A2, XRCC4, ELK3, RBAK, CREBL2, CBFB, NR2F6, RB1, FOXJ3, MLXIP, TAF7, KLF8, SMARCA4, PRDM1, REL, ZNF41, ZNF501, CLOCK, HDAC3, ZNF502, FOSL2, E2F7, TFEB, ETV6, KLF3, BAD, SP1, RCOR1, AHR, ZNF10, POU2F1, RARG, ZNF433, FOXN3, KLF11, ZNF132, ZNF304, SP4, NCALD, BRCA1, POU5F1, YY2, ZNF248, EGR1, TGIF1, ELF1, ZNF513, ZSCAN31, STAT1, TCF12, SIX5, ELK4, KLF2, ZFP62, YBX1, NR2C1, ZNF223, CUX1, ZNF391, GATA1, RELA, TCF4, PEG3, ZNF467, SMAD5, BRF1, PPARD, FOXP1, ESR2, IRF6, CEBPZ, ZNF616, SOX7, RAD21, ZNF611, NANOG, POLE4, PAX8, IKZF1, RUNX1, NFIC, TP53, ZNF595, ZNF287, SREBF2, ZNF678, PBX1, HDAC2, HES6, RXRB, PBX3, TFDP1, ZNF442, HIVEP2, ZNF335, NFATC2, RXRA, HMGN3, ETS2, MEF2D, SREBF1, EZH2, BCL6, EGR3, H2BC15, FOXJ1, PRDM16, PHF8, ELK1, FOXO3, PRNP, ZFPM1, GABPA, HCFC1, NR2C2, ZNF362, MIXL1, IRF9, ZNF777, ELF4, MNT, CSNK2B, POLE3, POLR3A, FOSB, CRX, POU2F2, TAL1, SOX4, MYB, ZNF202, CREB3L1, DEAF1, ZBTB7B, TAF1, SOX15, SPIB, NRF1, KLF13, ZBTB22, PKNOX1, WRNIP1, ZFP28, ZNF486, HOXB5, STAT5A, MYBL2, KLF10, ZBTB14, SP3, NFIB, NFATC1, SAP30, EBF1, SUZ12, ZNF615, HOXB6, RFX5, RELB, NFE2, ZNF572, ETV1, KDM5A, LMO2, GATA3, E2F4, ZNF77, ZNF775, ZBTB17, ZNF410, E4F1, ZNF396, VEZF1, ZNF232, NKX2-3, WDR83, NR1H3, KLF9, TBL1XR1, MYEF2, THAP11, CHD1, ZFHX3, MAFF, MLX, ETV5, IRF3, AR, RUNX3, TBX6, BCL3, SP2, NFYB, BDP1, UBTF, ETS1, FOXP4, YY1, ZNF510, ZNF768, TCF3, ETV3, ASCL2, ZNF275, NFKB1, ARID3A, ZNF44, IRF4, ASH2L, NR1I2, IRF2, NFE2L1, HOXA5, E2F6, ZNF384, CREB3, CBX3, FOXO1, JUNB, HNF4A, HES2, ZNF229, ELF2, ZNF2, PRKAA1, HMGA2, STAT6, PML, ZNF471, NFYC, ATF7, CTCF, CEBPB, ZMIZ1, VDR, ATF6B, ATF3, ZNF568, TBX19, TEAD4, ZBTB35, ZNF100, ZNF585B, ATF6, MAX, FOXA3, SIN3A, NFE2L3, ZEB1, POLR2A, PPARA, JUN, PLAG1, SOX6, ZNF16, ZXDA, ESRRG, KDM5B, KLF16, NR4A1, STAT3, TFAP4, MEF2A, CIC, ATF4, FOXO4, ZBTB49, RFXAP, MYC, TEF, BRF2, FAAP24, ZBTB33, ZNF563, ZNF121, ELF3, ZNF429, FOXN2, KLF6, ZNF667, CHD2, SUPT20H, NFKB2, ZFP3, ZNF337, SPI1, DBP, JDP2, SETDB1, CREB3L2, POU6F1, ZNF740, NFE2L2, HSF4, CREM, NR1I3, RFX1, CEBPE, ZNF226, ZNF460, BACH1, SMC3, HIC1, KLF4, BCL11A, RFX7, RREB1, ZNF91, HDX, ZNF112, THAP1, MEF2C, ZNF189, ZNF610, SNAI1, NFYA, NFAT5, E2F2, MTA3, METTL14, CERS2, MYBL1, ZNF717, ZNF141, CREB5, PATZ1, GABPB1, IRF1, RUNX2, PDLIM5, RORB, GTF3A, ZNF90, TCF7, ZNF222, KLF12, UBP1, NR4A3, MZF1, CEBPG, SNAPC4, MAF, USF2, ERF, CREB1, KLF7, BACH2, RFX4, GTF2F1, LEF1, MXI1, WT1, TBP, POLR3G, IRF7, TFDP2, THRB, KLF5, ZBTB7A, HOXA4, FOSL1, GTF2B, E2F3, RORA, FOXJ2, ZC3H11A, GATA2, NELFE, STAT2, ZNF148, IRF5, E2F8, ZNF562, ZNF343, ZNF267, HOXB4, RFX3, BHLHE40, E2F1, PAX5, HOXA9, RFX2, PURA, TCF7L2, STAT5B, KLF1, HMG20B, GMEB1, BCLAF1, ZNF394, BMAL1, IRF8, HOXB7, ZNF143, THRA, STAT4, MECP2, ZNF19, ZFP64, NFIL3, RARA, HIVEP1, KMT2A, ZNF791, MAFG, NEUROD1, FOS, XBP1, SMARCB1, REST, ZBTB2, CEBPD, ZNF274, DDIT3, ARNT, ZNF879, SRF, HOXA10, TCFL5, ESRRA, ZBTB16
Column: elife-79363-supp6.xlsx-MDS_3-HSC; elife-79363-supp6.xlsx-MDS_3-LMPP; elife-79363-supp6.xlsx-MDS_3-GMP; elife-79363-supp6.xlsx-MDS_3-GMP_Granulocytes; elife-79363-supp6.xlsx-MDS_3-Monocytes; and 9 more
Caption: by extracting those regulons that were specifically active in each of the cellular compartments (**Supplementary file 6**)  Ranking of specific regulons per cell subpopulation and condition

Genes (432): KDM5B, RAB14, NKX2-3, HOXA6, MECP2, POLE3, ZNF70, HOXA5, SMAD5, GABPB1, CEBPZ, FOSL1, ZNF33A, CSNK2B, TAF1L, CBFB, ZNF582, CENPB, FOXO4, E2F4, EBF1, YY2, SEMA4A, PHF8, ZNF112, KDM2B, BMAL1, E2F8, MEF2A, ERG, CEBPD, CHD2, CNOT3, NFYB, AKR1A1, REL, GTF2F1, PRDM1, ZBTB14, RCOR1, ZBTB49, SOX7, SP3, ZNF165, BRF2, KLF16, XBP1, THAP1, CREB3L1, FOXJ3, E2F5, BHLHE40, ZNF749, NRF1, MLX, ZNF713, ZNF222, TRIM28, KMT2A, KLF11, NR4A1, E2F6, ATF5, HCFC1, SREBF2, RUNX1, IRF3, TEAD4, NANOG, RFX7, SMARCC2, TFCP2, GATA3, ETV2, NFYC, KLF2, CD59, CREB3L2, PPARA, ZNF460, E2F2, ZNF66, ATF4, ZNF483, ELK4, MTA3, ELK1, GRHL1, ZNF500, MGA, MEIS1, ZNF85, ZNF599, MYC, CREB1, ZFP3, CREB5, ETV5, GATA1, FOXO3, NR6A1, NEUROD2, PAX8, ZBTB6, CEBPE, MAFK, HES2, NFIC, HOXB3, FOSL2, E2F1, E2F7, SOX13, IRF8, FOXA3, TCF4, ESRRA, ZNF527, THRB, RELB, UBP1, ZKSCAN3, IRF4, HINFP, TEF, SUPT20H, ZNF121, RFX3, TCF12, HOXA7, NR1D1, ZFP30, NFKB1, ELF1, RARA, CREB3, ZNF143, STAT2, CREBL2, TBX19, MYEF2, NFATC3, MITF, MXI1, ZNF197, STAT5A, HSF4, ZNF695, ATF1, ZNF770, BATF3, ZNF502, RXRB, BPTF, IRF2, CREB3L4, ERF, SREBF1, STAT1, CRX, NR3C1, MAF, POLE4, HOXB7, NFAT5, NFIA, FOXP1, ZNF117, MTF1, ZNF442, ELF4, TCF7, PATZ1, KLF8, GABPA, IRF9, ZBTB18, CLOCK, UBTF, SP4, SOX6, ZNF331, TFDP1, ATF2, USF1, HOXA10, EMX2, SNAI3, MESP1, TRIM69, BACH2, CUX1, SUZ12, ZNF195, RXRA, ZNF444, HOXB2, ZNF81, ZNF471, ZEB1, KLF5, ATF6B, ZNF169, ELK3, NFYA, KLF10, SPI1, KLF4, RBBP5, NR2F6, PURA, TBP, MAFF, ZNF423, KLF1, ZBTB7B, POLR3G, MBD4, ZNF808, JDP2, FOXO1, ELF3, NR1H3, ETS1, ETS2, BACH1, CTCF, E2F3, HOXB6, GADD45A, SAP30, ZNF589, ZNF202, LEF1, RORA, MEF2C, SMAD3, THAP11, SETDB1, RAD21, GMEB2, ZBTB41, BDP1, ZSCAN21, NFE2L2, MXD4, KLF3, ZNF281, ZNF787, MEF2D, STAT3, KDM5A, TAF1, ZNF600, TP53, POU2F2, GTF3C2, IRF1, PBX3, KLF6, ZNF226, SIX5, MECOM, ARNT, RORB, TCF3, TRAF4, TCF7L1, CHD1, ZNF621, SMAD9, DDIT3, RFX1, EGR3, YEATS4, BRF1, SIRT6, NFKB2, FOSB, BCLAF1, FOXJ2, STAT4, NR2C2, HOXA9, TAL1, ARNT2, ZNF283, ATF6, HOXB5, ZNF468, KLF12, KLF9, ENO1, HSF1, NEUROD1, BCL11A, FOXJ1, MYBL1, TFEB, SMAD1, FLI1, NR1I3, SMARCA4, POLR2A, HMGA2, ZNF449, ZNF155, TBL1XR1, NFIL3, REST, ZNF274, MYB, HOXB4, BAD, TBX6, JAZF1, RELA, TFAP4, FOS, ZNF583, ZNF384, HIVEP1, GTF2IRD1, STAT6, PEG3, EP300, SPIB, FOXN3, PKNOX1, WT1, YBX1, NR1I2, HIVEP2, MLXIP, MAFG, TRPS1, SP2, SRF, JUN, ZNF823, SMAD4, RAB7A, CEBPG, ZMIZ1, ETV6, SMARCA1, YY1, ZNF630, HES6, CEBPB, XRCC4, RFXAP, HDAC2, TGIF2, ZNF76, TFAP2A, MAX, ZBTB33, KLF13, CREM, ZFP82, SMARCB1, NFE2, EZH2, BCL3, MAZ, CARF, ARID3A, FOXN2, RFXANK, USF2, GATA2, ZNF341, NFATC2, FOXP4, CEBPA, ZNF443, IRF5, RUNX2, JUNB, RARG, ZSCAN29, NR2C1, ATF3, ETV1, ZNF579, SIN3A, PPARD, ZNF467, ZSCAN1, ZNF141, VEZF1, FOXK1, IRF7, BCL6, ZNF577, PML, VDR, PAX5, JUND, ZNF71, ELF2, ZNF189, ZNF254, SP1, NELFE, RB1, NFE2L1, RREB1, ETV3, ZBTB7A, ZNF362, ZNF77, SOX4, BRCA1, PRDM16, MBD2, EGR1, POU2F1, TAF7, ZNF680, ESRRG, STAT5B, POLR3A, ZNF256, ZNF558, MSX1, BATF, SF1, TFE3, ZNF84, NKX3-1
Column: elife-79363-supp6.xlsx-MDS_4-HSC; elife-79363-supp6.xlsx-MDS_4-LMPP; elife-79363-supp6.xlsx-MDS_4-GMP; elife-79363-supp6.xlsx-MDS_4-GMP_Granulocytes; elife-79363-supp6.xlsx-MDS_4-Monocytes; and 8 more
Caption: by extracting those regulons that were specifically active in each of the cellular compartments (**Supplementary file 6**)  Ranking of specific regulons per cell subpopulation and condition

Paper: PMC9904760 (part 2 of 2)
